Source: Rummagene, which extracts columns of genes from supplementary tables. Genes are given as human symbols even where the study used another organism, and not in the table's order.

Genes (137): H3C8, SCHIP1, SYT1, THSD7B, RGL3, PDE2A, ERICH5, TSPAN8, SYT13, ISL1, CHL1, CDH1, ZMAT4, ATP2A3, SLC6A15, FREM2, ERBB3, ICA1, MYH14, PPP1R17, ALDH1A1, KCNJ3, DACH1, ASCL1, FAAH2, CALCA, SPINT1, MS4A8, SLC38A11, NEUROD1, NEFM, DSP, GAS2, KRT18, PLCH2, MYO3A, POTEF, TSHR, KCNA1, TPH1, LMO3, FGF14, SLFN13, CDH20, POTEJ, KRT7, VIL1, ELF3, ADAM28, FNDC5, HMSD, COBL, CR1L, NOL4, SCIN, FAT3, EHF, WFDC2, CNTN2, HPCA, PRUNE2, PLEKHH2, SCG2, GAD2, SCNN1A, SSTR2, NEUROD4, COL22A1, AP1M2, BARX1, ASXL3, NKAIN2, CHRNA3, PIP5K1B, ST14, SCN2A, TMC5, TFF3, CERS4, SOX1, GCNT1, ST18, SCGN, NHS, EMX2, RASSF6, CNKSR3, ARHGEF38, FOXA2, ZFPM2, TJP2, DGKB, PHOX2B, GRHL2, POF1B, PARP8, MGST1, SEC11C, PTPRH, CADPS2, KRT8, SPMIP6, KCNQ2, KCNH5, PLXNA4, NEBL, ESRP1, PON3, DDC, C11orf52, STK32A, LRP4, NKX2-1, SEMA6A, ATP2B2, CLDN7, GPX2, ADGRV1, COTL1, DNER, PCSK1, CERKL, CEACAM5, FAM3B, NRXN2, SCN3A, GRP, FGFR3, PLEKHB1, USH1C, CACNA1A, ABTB3, SCPEP1, NELL1, PAX6, SNCB, ATP8B1
Column: 41467_2021_24043_MOESM15_ESM.xlsx-Sheet1-Unnamed_1
Caption: collectively. We found lineage transcription factors NEUROD1 and ASCL1 within signature genes (Supplementary Data **12**)  Supplementary Data 12

Genes (10): VSTM2B, URI1, RB1, ZNF536, CCNE1, LPAR6, PLEKHF1, POP4, C19orf12, UQCRFS1
Column: 41467_2021_24043_MOESM6_ESM.xlsx-Sheet1-Unnamed_1
Caption: GISTIC2.0 algorithm24 identified significant deletions (Fig. 1d and Supplementary Data **3**)  Supplementary Data 3

Genes (79): KHNYN, EBLN2, SLMAP, MITF, HESX1, WNT5A, CBLN3, ATXN7, LRTM1, UBA3, APPL1, PDHB, DNAH12, EIF4E3, FAM3D, THOC7, SYNPR, SNTN, LRIG1, ABHD6, ARL6IP5, SLC25A26, CFAP20DC, DENND6A, CEP15, ADAMTS9, PSMD6, ARF4, GPR27, SUCLG2, PPP4R2, C3orf49, ARHGEF3, LMOD3, FAM107A, ZNF717, SPATA12, SHQ1, CNTN3, GZMB, FEZF2, IL17RD, TAFA4, CTSG, EOGT, PRICKLE2, RPP14, PXK, CCDC66, NYNRIN, PROK2, KCTD6, TMF1, FHIT, KBTBD8, MAGI1, FRMD4B, ERC2, PDZRN3, ROBO2, RYBP, PDE12, ROBO1, TASOR, FLNB, CACNA2D3, CMA1, GXYLT2, ASB14, GZMH, ACOX2, SDR39U1, FOXP1, STXBP6, FRG2C, PTPRG, DNASE1L3, CADPS, TAFA1
Column: 41467_2021_24043_MOESM6_ESM.xlsx-Sheet1-Unnamed_3
Caption: GISTIC2.0 algorithm24 identified significant deletions (Fig. 1d and Supplementary Data **3**)  Supplementary Data 3

Genes (110): TMEM278, LRRC47, NPHP4, KCNAB2, PLCH2, CALML6, TNFRSF18, CCND1, CCDC27, MYEOV, HES3, ACTRT2, DNAJC11, PERM1, GABRD, PUSL1, NOC2L, SKI, FADD, TMEM240, SSU72, MXRA8, TMEM52, PEX10, SDF4, TNFRSF14, TPCN2, WRAP73, TNFRSF25, VWA1, AURKAIP1, AJAP1, THAP3, CDK11A, RER1, OR4F5, C1orf159, TTC34, INTS11, FGF3, FGF19, OR4F16, ANKRD65, PRKCZ, OR4F29, SLC35E2B, CPTP, PANK4, TNFRSF4, RNF223, SAMD11, NOL9, MRPL20, ATAD3A, LTO1, SHANK2, FGF4, PPFIA1, CDK11B, ACAP3, B3GALT6, CFAP74, MEGF6, GNB1, MMP23B, ZBTB48, ESPN, PLEKHN1, MMEL1, RPL22, TTLL10, DFFB, NADK, DVL1, PHF13, FNDC10, CEP104, KLHL21, RNF207, CTTN, ATAD3C, ARHGEF16, CCNL2, SCNN1D, ISG15, PRDM16, MORN1, AGRN, TAS1R3, ICMT, CHD5, MIB2, ACOT7, FAAP20, PLEKHG5, HES5, GPR153, UBE2J2, PRXL2B, TAS1R1, TP73, ATAD3B, TPRG1L, C1QTNF12, OR4F3, KLHL17, HES2, HES4, ANO1, C1orf174
Column: 41467_2021_24043_MOESM6_ESM.xlsx-Sheet1-Unnamed_4
Caption: GISTIC2.0 algorithm24 identified significant deletions (Fig. 1d and Supplementary Data **3**)  Supplementary Data 3

Genes (29): MTSS1, OR4C11, OR4A16, OR4C46, WASHC5, TRIB1, NDUFB9, FAM91A1, FER1L6, OR4A15, ZNF572, RNF139, OR4A5, TMEM65, TATDN1, LRATD2, OR4C13, POU5F1B, OR4S2, OR4C16, OR4C12, OR4C15, OR4P4, NSMCE2, TRIM48, FOLH1, SQLE, TYW2, MYC
Column: 41467_2021_24043_MOESM6_ESM.xlsx-Sheet1-Unnamed_5
Caption: GISTIC2.0 algorithm24 identified significant deletions (Fig. 1d and Supplementary Data **3**)  Supplementary Data 3

Genes (221): RAMP1, ANO7, IRS1, SERPINE2, SP140L, BOK, SCG2, OBSL1, SGPP2, LRRFIP1, UGT1A1, DTYMK, CCL20, GPR55, SLC11A1, RBM44, NDUFA10, CFAP65, HJURP, SPATA3, TGIF1, DIS3L2, ATG16L1, PTMA, VWC2L, DGKD, CYP27A1, BCS1L, TMEM198, EPHA4, RNPEPL1, GPR35, DNER, ABCB6, RETREG2, NGEF, MLPH, ERBB4, FBXO36, ATG4B, TUBA4A, ARMC9, SLC16A14, OR6B2, INPP5D, TNS1, PNKD, ING5, PRR21, KLHL30, PRKAG3, GMPPA, AGAP1, RAB17, KCNJ13, VIL1, RESP18, TTLL4, ARL4C, USP40, SP110, CXCR1, TRIP12, HDLBP, SLC4A3, SLC23A3, GBX2, AGXT, ASB1, PLCD4, FARP2, B3GNT7, CHPF, THAP4, UGT1A4, D2HGDH, FAM124B, UGT1A10, ATG9A, TM4SF20, SPHKAP, EFHD1, RPL37A, CNOT9, CXCR2, ASB18, INHA, ATIC, XRCC5, HES6, PRSS56, NYAP2, SP140, PRLH, ALPP, IFT54, MTERF4, USP37, GPC1, IHH, ACKR3, PID1, WDFY1, GIGYF2, PTPRN, TNP1, SAG, MFF, ANKMY1, SLC19A3, RNF25, SH3BP4, PER2, STK36, ALPG, ANKZF1, TMEM169, AAMP, AQP12A, GLB1L, DUSP28, DOCK10, TIGD1, COPS7B, ZFAND2B, UGT1A5, PDE6D, ARPC2, TRPM8, UGT1A9, COPS8, CRYBA2, TEX44, AP1S3, ALPI, CTDSP1, HTR2B, ZNF142, PSMD1, HDAC4, IGFBP5, DAW1, DLGAP1, TUBA4B, MYL12B, DES, SPAG16, SNED1, STK25, COPS9, PPP1R7, ECEL1, UBE2F, NUCLEOLIN, NHEJ1, PDCD1, RHBDD1, NMUR1, UGT1A6, DRC11, DNAJB2, FARSB, GPBAR1, CAB39, SPEG, FEV, MRPL44, COL4A3, OTOS, COL6A3, MOGAT1, FN1, SPP2, SP100, NEU2, ITM2C, COL4A4, CDK5R2, CATIP, KCNE4, AGFG1, MREG, NEU4, CHRND, WNT10A, RUFY4, UGT1A7, CNPPD1, CAPN10, PECR, C2orf72, UGT1A3, CUL3, STK11IP, TWIST2, IGFBP2, ABCA12, NPPC, GAL3ST2, ESPNL, TMBIM1, SNORC, EIF4E2, ILKAP, BARD1, DNPEP, PASK, CHRNG, IKZF2, ACSL3, UGT1A8, WNT6, PAX3, STK16, SCLY, MAB21L4, OR6B3, AQP12B, ASIC4, KIF1A, SMARCAL1
Column: 41467_2021_24043_MOESM6_ESM.xlsx-Sheet1-Unnamed_7
Caption: GISTIC2.0 algorithm24 identified significant deletions (Fig. 1d and Supplementary Data **3**)  Supplementary Data 3

Genes (11): SPDYE2B, POLR2J2, TEX29, UPK3BL1, POLR2J3, ARHGEF7, TUBGCP3, SPACA7, SOX1, RASA4, SPDYE2
Column: 41467_2021_24043_MOESM6_ESM.xlsx-Sheet1-Unnamed_8
Caption: GISTIC2.0 algorithm24 identified significant deletions (Fig. 1d and Supplementary Data **3**)  Supplementary Data 3

Genes (190): PHKG2, MT1E, FUS, GNAO1, RLF, PYDC1, SNX20, SETD6, ORC6, ABCC12, N4BP1, DCTPP1, CHD9, HEYL, GOT2, TENT4B, C16orf78, ADCY7, TOX3, NUDT21, CFAP20, TBC1D10B, COQ9, CES5A, YRDC, BRD7, TP53TG3B, CCDC102A, POU3F1, ZNF785, BCKDK, KIFC3, MT1X, CTF1, ZNF689, HPCAL4, NOD2, HERPUD1, ADGRG1, INPP5B, CNGB1, SULT1A4, GPT2, RUSF1, FTO, SHCBP1, SPMIP8, NLRC5, ZNF629, MMP2, PRSS53, PABPC4, CNOT1, MYL11, TP53TG3, CPNE2, MYCBP, CYLD, ZNF646, RNF40, MFSD2A, ZNF764, SLC12A3, SLC6A2, VKORC1, MT2A, CDH8, ZNF747, DNAJA2, MT1F, MTF1, ORAI3, CD2BP2, BMP8A, MT1G, ARMC5, SF3A3, MYCL, ITGAX, C1orf122, NDUFS5, MT3, ZNF843, ZNF688, POLR2C, CES1, HEATR3, RSPRY1, PPT1, TRIT1, AHSP, CFAP263, TGFB1I1, CSNK2A2, CAP1, ZNF668, ZNF48, NDRG4, TRIM72, ITGAL, PRSS8, GJA9, SEPHS2, CIAPIN1, SRCAP, KAT8, UTP11, RHBDL2, MT1H, FBRS, NT5C1A, SULT1A3, COX6A2, PSME3IP1, OXCT2, ADGRG5, FBXL19, PPIE, NUP93, BMP8B, IRX5, MT1A, ZNF319, ITFG1, DOK4, AIRIM, CCL22, CFAP119, NKD1, CCL17, CETP, CX3CL1, DRC7, MACF1, AMFR, MT4, CDCA8, GINS3, BCL7C, SALL1, ZNF423, PRSS54, ARL2BP, PLLP, ZNF768, MT1M, OGFOD1, TP53TG3C, CAPNS2, MYLK3, ITGAM, KRABD5, STX4, ZNF267, IRX3, PHKB, MANEAL, AKTIP, CNEP1R1, HDIP1, VPS35, ADGRG3, ITGAD, BBS2, FHL3, AKIRIN1, PRSS36, RRAGC, IRX6, HSD3B7, ZNF771, KATNB1, NETO2, SIAH1, RPGRIP1L, USB1, EPHA10, SLC38A7, PRR14, CBLN1, SLC5A2, LPCAT2, SETD1A, PYCARD, MMP15, STX1B, RBL2, ABCC11, LONP2, MT1B
Column: 41467_2021_24043_MOESM6_ESM.xlsx-Sheet1-Unnamed_9
Caption: GISTIC2.0 algorithm24 identified significant deletions (Fig. 1d and Supplementary Data **3**)  Supplementary Data 3

Genes (6): COX4I2, MCTS2, HM13, TPX2, ID1, BCL2L1
Column: 41467_2021_24043_MOESM6_ESM.xlsx-Sheet1-Unnamed_11
Caption: GISTIC2.0 algorithm24 identified significant deletions (Fig. 1d and Supplementary Data **3**)  Supplementary Data 3

Genes (382): B3GNT3, MAP6, MSI1, MUC5B, SFTPB, TMC5, MAGEA4, PCSK2, SLC36A4, NPTX1, NELL1, CAMK1D, KRT15, DPYSL5, MYRF, H1-5, RHCG, CDKN2A, DSC3, NAPSA, SMPDL3B, CYP4F11, MS4A8, SCG2, NOL4, KIT, H2BC17, DNER, DEK, CRABP1, ST18, ADH7, CCNE2, SMIM22, APLP1, TP63, MSI2, TESC, KLK12, NTRK2, ADCYAP1, HOXB8, KLK8, GKAP1, FBP1, FABP5, CGN, ADM, S100A2, FAT2, FGG, ALDH3A1, NCAM1, SCG3, GPNMB, H2BC15, CDC7, NRXN1, CHGA, TOX, SNAI2, TUBB3, IVL, MANEAL, FGB, GJB2, AKT3, TRIM29, C14orf132, GABRB3, SPRR2D, SLC34A2, GNAI3, S100A8, CALML3, ACSL5, RIMS2, CACNA2D1, B3GNT7, S100A7, S100A12, TXNDC16, LGALS7B, FST, KRT16, FXYD6, VSIG2, SLC44A4, KRT7, ID4, H3C3, TCIM, CAPN8, H4C3, GPR87, ASRGL1, LMNB1, PTPRN2, ZNF708, CTXN1, TSPAN8, LYPD3, KRT17, LGALS7, SYT13, PERP, TPD52L1, SLC35E2B, H2BC18, IGFL1, SERPINB5, KRT14, HMGN2, FBXO27, GBP6, DPP4, H3C11, BEX1, STMN2, PIGR, SPRR2E, GJB3, SFTPA1, CDH2, CEACAM6, H1-3, SERPINB13, C1QL1, TAGLN3, STMN3, UGT1A7, TMPRSS2, ANXA8, SCN3A, SMAD9, H2BC3, UCHL1, MLPH, HES6, EYA1, FRMD6, TCF12, SLC6A8, IL20RB, SCGB3A1, H2AC12, TFF1, ACYP1, CBX5, SCGN, GDAP1, DLK1, S100A9, CNIH2, SPRR1A, FAM111B, VSNL1, SYT11, PIGY, AGR3, DDC, MYEF2, CLDN18, TUBA1A, BTBD3, ALDH3B1, HNRNPA1L2, TMEM125, CPE, SNCAIP, PCSK1, MMP10, C4BPA, H2AC17, A2ML1, DLL3, SNAP25, PSIP1, MUC1, USP1, REG4, RTN1, GPRC5A, GCNT3, GATD3, ABCC3, ZNF253, EYA2, DSG3, H2BC9, KRTDAP, AKR1C1, H2AC14, PEG10, CA12, FOXE1, CSTA, LGALS4, CBFA2T2, SPINK1, KRT13, BPIFB1, BMP7, CDH17, SPRR3, REV3L, CCP110, SERPINB4, HPN, ZNF711, SEZ6, H3C7, CNTNAP2, PDZD4, SERPINB2, MAP2, TENM3, PET100, CHGB, AP3B2, GJB5, H3C1, H4C4, SPRR2A, SPRR1B, TRO, MAPK8IP1, H2AC15, H2BC13, TNS4, PLAAT3, MSLN, ZNF704, PRR15L, BCL2L2-PABPN1, FOXG1, ALDH3B2, HEPACAM2, SFN, CPLX2, EPS8L3, ARL4D, L1CAM, COL17A1, SFTA2, CLIC6, H2AC11, CHN2, SNURF, H3C4, ISL1, INA, CEACAM5, TOP2A, FGFBP1, CDK5R1, H2AC16, AGR2, EZH2, CD55, TRIM9, PTPRZ1, ATP5F1E, TMEM45B, ST6GALNAC2, CALML5, DMBT1, TM4SF4, ASCL1, PCSK1N, SPDYE6, C16orf89, ANK2, CRCT1, MEST, ZIC2, CTSE, H4C2, PGC, PITX1, COCH, CLCA2, PIK3R3, SMC2, CDKN2C, COL7A1, DAPL1, SLC2A1, GRP, GDF15, CLDN1, H4C5, SELENBP1, RUNDC3A, NME2, GJB6, KRT6A, TUBB2B, MUC13, PI3, CACNA1A, CAMK2N2, STMN1, HAS3, H3C8, TPH1, MAP1B, H2AC8, TMPO, PTHLH, KRT6B, CLMB, GPC1, SEZ6L, LIPH, LY6D, TMSB15B, TMSB15A, S100P, SFTPA2, FOLR1, SOX15, AKR1C2, SLC22A31, PKP1, JAM3, H1-4, ENO2, NRCAM, U2AF1, KIF1A, ELAVL3, PCP4, ADD2, SERPINB3, HR, NTS, CRMP1, RPRM, INSM1, TRIM31, UPK1B, CA8, TMEM40, H2BC11, RPL36A-HNRNPH2, AKR1B10, ARHGAP33, CREB3L1, TCEAL2, H3C2, KIF5C, GNG4, SYP, H4C1, IGFBPL1, AQP5, CDKAL1, ELAVL4, SEC11C, GPR15LG, FSCN1, SYT1, E2F7, CHD7, KRT5, KRT6C, REG1A, SPRR2G, SBSN, UGT1A6, KCNH2, SERPINA1, DNMT1, FGA, CADM1, NEUROD1, H2AC20, H2BC5, FMO5, MISP, SYT4
Column: 41467_2021_24043_MOESM13_ESM.xlsx-Sheet1-Supplementary_Data_10_Signature_genes_of_three_groups
Caption: signature genes highly and specifically expressed in each group against other groups (Supplementary Data **10**)  Supplementary Data 10

Paper: PMC8213753
